Gene lists read by software from the paper's tables and supplementary files (Rummagene). Names were converted to human gene symbols, whatever the organism studied; row order is not kept.

Genes (517): ABCB4, ABCB9, ACAP1, ACHE, ACP5, ADAM28, ADAMDEC1, ADAMTS3, ADGRE1, ADGRE2, ADGRE3, ADGRG3, ADRB2, AIF1, AIM2, ALOX15, ALOX5, AMPD1, ANGPT4, ANKRD55, APOBEC3A, APOBEC3G, APOL3, APOL6, AQP9, ARHGAP22, ARRB1, ASGR1, ASGR2, ATP8B4, AZU1, BACH2, BANK1, BARX2, BCL11B, BCL2A1, BCL7A, BEND5, BFSP1, BHLHE41, BIRC3, BLK, BMP2K, BPI, BRAF, BRSK2, BST1, BTNL8, C1orf54, C3AR1, C5AR1, C5AR2, CA8, CAMP, CASP5, CCDC102B, CCL1, CCL13, CCL14, CCL17, CCL18, CCL19, CCL20, CCL22, CCL23, CCL4, CCL5, CCL7, CCL8, CCND2, CCR10, CCR2, CCR3, CCR5, CCR6, CCR7, CD160, CD180, CD19, CD1A, CD1B, CD1C, CD1D, CD1E, CD2, CD209, CD22, CD244, CD247, CD27, CD28, CD300A, CD33, CD37, CD38, CD3D, CD3E, CD3G, CD4, CD40, CD40LG, CD5, CD6, CD68, CD69, CD7, CD70, CD72, CD79A, CD79B, CD80, CD86, CD8A, CD8B, CD96, CDA, CDC25A, CDH12, CDHR1, CDK6, CEACAM3, CEACAM8, CEMP1, CFP, CHI3L1, CHI3L2, CHST15, CHST7, CLC, CLEC10A, CLEC2D, CLEC4A, CLEC7A, CLIC2, CMA1, CMKLR2, COL8A2, COLQ, CPA3, CR2, CREB5, CRISP3, CRTAM, CRYBB1, CSF1, CSF2, CSF3R, CST7, CTLA4, CTSG, CTSW, CXCL10, CXCL11, CXCL13, CXCL3, CXCL5, CXCL9, CXCR1, CXCR2, CXCR5, CXCR6, CYP27A1, CYP27B1, DACH1, DAPK2, DCSTAMP, DEFA4, DENND5B, DEPDC5, DGKA, DHRS11, DHX58, DPEP2, DPP4, DSC1, DUSP2, EAF2, EBI3, EFNA5, EGR2, ELANE, EPB41, EPHA1, EPN2, ETS1, ETV3, FAM124B, FAM174B, FASLG, FBXL8, FCER1A, FCER2, FCGR2B, FCGR3B, FCMR, FCN1, FCRL2, FES, FFAR2, FLT3LG, FLVCR2, FOSB, FOXP3, FPR1, FPR2, FPR3, FRK, FRMD4A, FRMD8, FZD2, FZD3, GAL3ST4, GALR1, GASK1B, GFI1, GGT5, GIPR, GNG7, GNLY, GPC4, GPR171, GPR18, GPR183, GPR19, GPR25, GPR65, GRAP2, GSTT1, GYPE, GZMA, GZMB, GZMH, GZMK, GZMM, H2AC8, HAL, HCK, HDC, HESX1, HHEX, HIC1, HK3, HLA-DOB, HLA-DQA1, HNMT, HOXA1, HPGDS, HPSE, HRH1, HSPA6, HTR2B, ICA1, ICOS, IDO1, IFI44L, IFNA10, IFNG, IGSF6, IL12B, IL12RB2, IL17A, IL18R1, IL18RAP, IL1A, IL1B, IL21, IL26, IL2RA, IL2RB, IL3, IL33R, IL4, IL4R, IL5, IL5RA, IL7, IL7R, IL9, INKA2, IRAG2, IRF8, ITK, KCNA3, KCNG2, KIR2DL1, KIR2DL4, KIR2DS4, KIR3DL2, KIRREL1, KLRB1, KLRC3, KLRC4, KLRD1, KLRF1, KLRG1, KLRK1, KYNU, LAG3, LAIR2, LAMP3, LAT, LCK, LEF1, LHCGR, LILRA2, LILRA3, LILRA4, LILRB2, LIME1, LST1, LTA, LTB, LTC4S, LY86, LY9, MACF1, MAGEA11, MAK, MAN1A1, MANEA, MAP3K13, MAP4K1, MAP4K2, MAP9, MARCO, MAST1, MBL2, MEFV, MEP1A, MGAM, MICAL3, MMP12, MMP25, MMP9, MNDA, MROH7, MS4A1, MS4A2, MS4A3, MS4A6A, MSC, MXD1, MYB, MZB1, NAALADL1, NCF2, NCR3, NFE2, NIPSNAP3B, NKG7, NLRP3, NMBR, NME8, NOD2, NOX3, NPAS1, NPIPB15, NPL, NR4A3, NTN3, NTRK1, ORC1, OSM, P2RX1, P2RX5, P2RY10, P2RY13, P2RY14, P2RY2, PADI4, PAQR5, PASK, PAX7, PBXIP1, PCDHA5, PDCD1, PDCD1LG2, PDE6C, PDK1, PGGHG, PGLYRP1, PIK3IP1, PKD2L2, PLA1A, PLA2G7, PLCH2, PLEKHF1, PLEKHG3, PMCH, PNOC, PPBP, PPFIBP1, PRF1, PRG2, PRR5L, PSG2, PTGDR, PTGER2, PTGIR, PTPRCAP, PTPRG, PVRIG, QPCT, RAB27B, RADX, RALGPS2, RASA3, RASGRP2, RASGRP3, RASSF4, RCAN3, REN, RENBP, REPS2, RGS1, RGS13, RIPOR2, RNASE2, RNASE6, RPL10L, RRP12, RRP9, RSAD2, RUBCNL, RYR1, S100A12, S1PR5, SAMSN1, SCN9A, SEC31B, SELL, SEPTIN5, SEPTIN8, SERGEF, SH2D1A, SIGLEC1, SIK1, SIRPG, SIT1, SKA1, SKAP1, SLAMF1, SLAMF8, SLC12A1, SLC12A8, SLC15A3, SLC2A6, SLC7A10, SLCO5A1, SMPD3, SMPDL3B, SOCS1, SP140, SPAG4, SPIB, SPOCK2, SSX1, ST3GAL6, ST6GALNAC4, ST8SIA1, STAP1, STEAP4, STXBP6, TBX21, TCF7, TCL1A, TEC, TEP1, TGM5, TLR2, TLR7, TLR8, TMEM156, TMEM255A, TNFAIP6, TNFRSF10C, TNFRSF11A, TNFRSF13B, TNFRSF17, TNFRSF4, TNFSF14, TNIP3, TOP6BL, TPSAB1, TRAF4, TRAT1, TREM1, TREM2, TREML2, TRIB2, TRPM4, TRPM6, TSHR, TTC38, TXK, TYR, UBASH3A, UGT1A8, UGT2B17, UPK3A, VILL, VNN1, VNN2, VPREB3, WNT5B, WNT7A, ZAP70, ZBP1, ZBTB10, ZBTB32, ZFP36L2, ZNF135, ZNF165, ZNF222, ZNF286A, ZNF324, ZNF442
Column: jitc-14-8-s002.xlsx-Supplementary_Table_1-Supplementary_Table_1_LM22_immune_cell_signature_matrix_used_for_CIBERSORTx_deconvolution

Paper: PMC13479498
